Paper: PMC6765259 (part 1 of 2)
Gene lists read by software from the paper's tables and supplementary files (Rummagene). Names were converted to human gene symbols, whatever the organism studied; row order is not kept.

Column: pnas.1912459116.sd06.xlsx-Nuclear-enriched_genes-Gene
Genes (1398): ENAH, YWHAB, SNX33, GIGYF2, FHDC1, ZNF706, DENND3, PSMA2, MSI2, MGLL, ACAD11, MAT2A, NANS, CFAP70, SRSF10, CUZD1, CPSF6, CCDC71L, AOPEP, ELAVL1, AKAP13, G6PC3, ATF7IP2, CDIN1, GSTZ1, RNASEH2B, MTERF4, FBXW7, MTERF1, MMS22L, CENPL, COL13A1, GNB5, LENG8, ELOC, ZRANB3, SHPRH, VAPB, DCAF4L1, PLAG1, MGA, ZNF419, TTLL2, FERMT2, PXYLP1, CHST12, SERPINE2, TMEM106A, ELAPOR2, TSPAN17, CASP4, BCAT2, SP100, IKBKB, TPCN2, SLC17A7, SF3B2, WDR27, CD59, FAH, TRAPPC2, DGKE, RBPMS, SH3TC1, SPCS1, ZNF667, RPL36A, LRRC49, TPM1, SHOX2, TBC1D7, HAUS3, NAPB, C11orf58, PARP8, GNAI2, MTO1, SYT17, NTPCR, SLC27A3, FBLN7, TECR, ADAM22, VIRMA, PSMB9, RBFOX3, PCSK7, RBM5, ZNF84, RIC8A, PDLIM2, PML, PPP1R12C, MCM5, ATXN7L2, ULK4, ZMAT5, CSMD3, SH3GLB2, MYH3, C18orf32, RPS15A, MPL, ARID1B, GAK, ALG11, ARHGEF40, OGG1, SMTN, BTNL9, WDR5B, RFT1, MSL3, DPP8, NEMF, GPAT2, ARHGEF11, CYB5R1, ZDHHC21, PPFIBP1, ZNF23, TLE5, TRMO, YBX3, COX11, ZNF224, CRELD2, LCMT2, SLC60A2, CLTCL1, NAA50, WTIP, RPAIN, KCNMB3, EIF4G2, TRAPPC13, AFG3L2, LRRFIP2, CACNB1, RPGRIP1L, RAF1, PDHB, SLC15A2, ARHGEF1, ZNF621, SERPINB6, PTGR2, POM121C, BAG1, MAEA, SRGAP2, SNX5, GSTM4, IGSF9B, PCDHGA6, STK33, MCM9, SMIM8, MRPS27, PCM1, MAPK8, CYSLTR1, TRIM41, ENGASE, NDUFS7, IFI27, PMM1, RPL23, MTHFD2L, TNFRSF13C, TMEM168, TSC22D2, NBPF9, CUEDC1, GABPB1, UQCC1, PPP4R1, KIZ, BUB3, TNK2, RNF123, ERCC3, POLR2J3, CEP57L1, PIP4P1, CMYA5, MGRN1, ZC3H18, FEZ2, CCDC14, PRCD, SCO1, C3orf62, NUDT4, EPB41L3, SCIN, RPL39, DNAJC7, TAF1D, DMKN, PRSS16, DUSP28, MAGOHB, MEMO1, RGS12, ACSF3, TBC1D31, AGAP3, NCAM1, SLC22A15, NDEL1, UTP4, ANXA2, NIPSNAP2, TRIM3, CRBN, PPM1K, HSD17B4, MAN1B1, LTO1, TMEM9, PGS1, PCID2, DNAJB11, H2BC15, GMPPA, NDUFB5, SANBR, EXOSC1, INTS6, MPHOSPH9, ZNF717, MTHFD1, TAB3, FAM3A, OS9, B2M, ASPH, PTPN9, FBXO3, ZNF226, RBM25, BRD9, ABCD4, GSN, PLEKHA5, SNRNP35, SHTN1, ERAP2, TMEM98, ZNF514, TMEM68, PHTF1, CACNB3, NUMA1, RALY, ANKRD62, ZNF782, HYCC1, ZNF559, SFI1, DNAJC17, KCTD10, SAR1A, SDF4, RTN3, PSMD6, TTC5, NEU1, SMYD2, BCAS3, HEXA, UGP2, LAMP1, LLPH, PMFBP1, MRPL42, NISCH, SNX13, HDAC7, RBM26, ST7L, CLASP2, CYB5R4, CCNT2, ZNF589, HYPK, CTBP1, SGSM2, MATR3, UNC119, DMAP1, ZNF814, B4GALT4, ZCCHC9, RPS3, ITGB1BP1, PRMT3, ANKRD44, DBP, MRPS5, COMMD9, GPCPD1, PSORS1C1, AGFG2, ATP5F1E, STRBP, DELE1, TRAF5, QTGAL, USP15, NHLRC3, DRC9, MCF2L2, MROH1, ZNF207, CCNK, TSPAN3, RBP1, IL15, PPP2R1A, CLEC2D, SRRM5, FAM221A, SINHCAF, ZBTB16, PDE7A, GLRX3, CES4A, LUC7L3, CCDC91, QTMAN, PASK, GARNL3, GCNA, KRTCAP2, TBCK, EPN1, FASTKD2, PLEKHA1, FADS2, ONECUT2, LIMCH1, MAP4K2, ATP5MC1, MOCS2, ZNF285, KAT6B, TGIF1, STK25, CD47, PMM2, MYO19, L3MBTL2, ATP9B, MYRF, CCDC127, PPP2R2C, MBD2, MAP3K11, DHRS11, PRDM15, MZF1, HSD17B12, METTL16, SOCS4, BRICD5, METTL9, ITIH5, MYO18A, ZNF606, DGAT2, STARD5, VAMP1, DHRS2, EVL, ADAT2, CTNNBL1, TMEM184B, UBE2D3, ERBIN, RIC3, PLOD2, PLK1, TM2D1, MAP3K12, ARHGAP11B, PIF1, DNAAF5, GP5, PARP6, TBPL1, MAPK12, AP1B1, DNAJA3, NFATC1, KDM1A, TAS2R4, PCDH9, ZNF235, DCBLD2, GSDMB, WRAP73, PGF, ANKLE2, CYB5R3, THADA, RBBP4, GALNS, PLAT, PDK1, ZBTB25, TRAF6, NUMBL, DIS3, ZNF33B, CDK5RAP2, POLR3E, GABRB3, ARL14EP, ZNF662, POLN, ADGRA3, SORD, STK11, KANSL1, CYB5A, ISOC2, SFSWAP, MPDZ, KDM3A, SPATA33, LRP2BP, ANAPC11, C15orf62, MAU2, TOR2A, WDR11, CALM2, CISH, BAIAP2, TSNAX, ATP6V1B2, NDUFS8, MRNIP, BDH1, DPF2, SLC16A3, FNBP4, SUPT5H, UCHL5, MACROH2A1, FARP1, EXOSC9, HMBOX1, COTL1, SCN1B, BEGAIN, PLAGL1, GET4, NSD2, CHCHD7, CCDC57, NUDT6, PAX8, ACOT8, PHF20L1, NUP214, BNIP3, C12orf76, AP5M1, RPGR, RNPC3, NOD1, ITM2B, CLN8, CFAP54, ATG3, NIT2, DHX36, FRMD6, DDX6, PHC3, NUFIP2, ADD1, KIAA1671, LEMD2, SBF2, ANAPC4, DENND10, FSAF1, AAK1, SPICE1, COX7A2L, MAPK8IP3, TANGO2, PPP2R5C, ZXDC, CDK5RAP3, PTPN2, TFG, U2SURP, INPP5B, STX3, CAND1, HINFP, L3MBTL4, OSBPL9, QRICH2, CPNE2, KLHDC2, SLC25A44, PHF21A, ZNF852, SMAD6, ANKRD36B, NREP, APBA3, HS1BP3, DYNC2I1, CLCN6, DDX39B, HDHD5, SLC12A2, GGT5, CDK5RAP1, NAGPA, AP2A2, FNTA, ANKRD36, WDR55, CNNM2, MRPL22, CALCOCO1, TEX9, PPA1, MYO18B, CUL9, RTRAF, RBX1, MRPL27, PSMA6, MICAL1, SNX15, PUS10, NDUFAF5, ZNF500, ABCB8, CEP295NL, BACC1, SEC11A, L3MBTL1, ZNF473, TYW5, RNPS1, PIAS2, PRSS53, PHAF1, AKNA, SLMAP, KCNC4, SLFNL1, DDX24, PCBD2, NUBPL, MRRF, MED22, ERGIC1, RUVBL1, NAA16, MSH6, C12orf42, LTB4R, NABP1, NF1, ANXA4, BBIP1, AP5Z1, MELTF, CERCAM, HNRNPC, COX20, EWSR1, TMEM218, GPI, FLT4, TPD52L2, ZDHHC17, EXOC7, CTSC, TRAPPC12, HDDC2, CYRIB, CCDC191, IAH1, PLEKHO1, MOB3C, ANXA3, ITGB8, PHF12, NUP93, CENPC, DNAJC10, KDM5B, ABHD17A, LMBR1, QKI, WAC, P4HTM, HAT1, USP8, RPL37A, SNX1, KIAA1958, COPS5, RPL38, WSCD2, PHLDB1, ASZ1, DAZAP1, CD164, NECAP2, LSM8, ARHGEF2, ZNF513, CD46, SLC9D1, PLEKHG3, MTCL1, LRPAP1, TCP11L2, ZNF276, SMARCE1, ANKRD29, RXYLT1, DIS3L2, VEGFA, ZFYVE26, MRPS18C, HNRNPR, TP53BP1, COQ4, RNF8, SOX13, ECI2, TGFB1I1, BSDC1, ZDHHC23, PKM, BIN1, DNM1, UBE3D, EFHC1, RAD18, RFFL, C3orf52, PGAP1, ST6GALNAC6, SCYL3, MYLK, DNAJB5, RBBP7, ZFTRAF1, NHLH1, RABL6, PHYKPL, SLC1A3, ZNF496, PGGT1B, HNRNPD, FUS, SAMM50, LINS1, HACL2, YWHAZ, PABPC1L, CCM2, MED28, TERF1, MACROD2, MTBP, TLE3, DCAF13, MEIS1, GPR78, KIN, C15orf61, PBLD, RBM45, ZNF383, PEX2, ACAP3, CEP41, DYNLT2, PDPK1, LYST, CCDC9B, RAB3IP, ADGRV1, SMC6, SLC22A5, PSTK, NASP, CHORDC1, CEP43, CHTOP, ZNF219, TFPI, MTX1, SDHC, EIF3M, PDCD6, YBX2, BOC, RORA, POFUT2, RCOR3, ISCU, B4GALNT2, ABI2, RTN4, EIF4A2, FN1, ARFRP1, EIF2B2, ZNF274, ARFIP2, SSBP2, ASB1, KLB, TRIM56, TMEM45A, WEE1, PAGR1, TTLL5, UMPS, SKIC8, EPM2AIP1, NDRG1, FKBP15, AGPAT4, UFD1, FBXO7, MON2, DYNC1LI2, FAM135A, KCNG1, SH2B1, ZNF26, CCDC169, EIF3H, PPP1R12B, TRIM66, PTBP2, S1PR3, NELFCD, COG2, SCAMP2, PROCA1, FRA10AC1, FAM229A, POTEC, DDX17, CCDC32, DDX18, TRIM73, ARL17A, ZNF286A, SGSH, CMSS1, PEX1, ANKAR, MPST, SLC67A1, ZNF587, ARHGAP8, NUDCD3, HARS1, DMAC2L, SIVA1, COMMD4, SRD5A1, NDUFA9, PSMG4, OTUD3, FSIP2, GAPVD1, EMSY, NPRL3, TNFRSF25, ERGIC3, NFASC, RSKR, P2RX4, RBM12B, PIGG, COL27A1, NCOR2, BLCAP, DAAM1, DRC3, SIRAL2, BPHL, SLC35G2, CYB5B, SCLY, PCNX2, DMRTA1, TRABD2B, PTCD3, EML2, OARD1, TUBE1, STARD3NL, HIBCH, WDR48, TKT, DDX19A, ASAH2, TEX264, TRIM27, ZNF326, AASDHPPT, BBS2, RANBP17, MLKL, PGBD4, DSTN, NR6A1, TAF4, RNF217, ZNF300, STARD9, ALS2CL, ZNHIT1, SIRT3, FADS3, SLC44A5, MGST3, TTL, MRPL32, PAXIP1, ATOX1, DYNC1LI1, ZNF507, VPS26C, METTL22, RPS29, GRHPR, FSD1L, RPL37, SEMA4F, EGLN2, BLTP1, N4BP2L2, HPS4, IRF1, KPNA5, OGT, SRP68, TRMT44, AFG1L, PPP2R2D, TRA2B, SYTL4, NAA30, NEDD9, DNAL1, KMT2C, MED17, EIF5, ZNF550, GTF3C1, CLK3, RPL10, TRPV1, SALL4, OAZ3, MPLKIP, CSRP1, ZNF200, SMAD2, STX7, STXBP6, ACO1, IST1, CYTH2, YTHDC1, CAST, SLC25A29, GPATCH2L, SLC1A6, ARHGAP17, CAPN10, SLC10A5, NPEPPS, PHLDB2, CCPG1, ADAM32, ZDHHC13, SMG9, TCAIM, OSBPL2, TBC1D10A, ZNF532, ZHX3, WSB1, PCNX4, USP53, EIF2D, GABARAPL2, LMCD1, RAB11A, HM13, VMP1, WDR70, OGFR, MDM4, EBLN2, XPNPEP1, ZNF528, PAAF1, ZDHHC3, C1orf21, GSK3A, ARPC5, CASP2, CHCHD5, PTCD2, TIMP2, OAZ2, PPME1, SLC37A4, BTN3A3, SETD6, CFAP251, PUS7L, RELT, GDPD5, MCRIP1, TRIM11, MMP19, GGA1, OLA1, STMN1, RECQL5, USP49, UBAP1L, NAPA, MIDEAS, ZNF133, PXK, LRCH4, PXN, SESTD1, DUS1L, TFAP4, PSMC6, SSUH2, WNT2B, JRK, DGKZ, NME7, DNAJB6, VMA22, CCDC7, GALK2, HPCAL1, SUB1, TLN2, HSPBAP1, C15orf40, NAPEPLD, C17orf75, ABLIM3, GNPDA2, ZNF248, NDUFA5, SS18L1, PHKG2, RDH11, ZNF789, PPP2R3B, TOM1, CCDC138, UBE3A, BUD23, PAPOLG, RUFY3, RNF115, ZNF746, EEF1D, RPS27L, FKBP5, MSS51, MTMR14, TMEM41A, MICALL2, SSRP1, PRKAB1, CYTH1, GSDME, P2RY4, CAPRIN2, RLIG1, FASTKD4, DCPS, SREK1, DAPK2, RBM48, NDUFA10, EMC10, CARS2, THOP1, BATF3, ANKMY1, MGST1, ZNF773, PRMT2, PHKG1, EEF1AKMT2, DDHD1, RPL12, STX18, WDR1, TM4SF1, ZC3H14, COBLL1, ZNF444, EIF2B4, RAE1, HNRNPL, ZC3H8, PTRH2, CEPT1, NAIP, SLC25A37, CARS1, ETFB, SPOCD1, RNF220, UBP1, VRK3, RRP8, POGK, ACP6, NAGK, HSD17B13, PALS1, ADPGK, GUK1, ZNF75A, DAAM2, EPC1, PAK4, FAM177A1, UBE2W, NAP1L1, AP3D1, MTRFR, TXNL1, PSMD3, ALPK1, ANAPC5, AVL9, REL, HNRNPA3, AZIN2, CNOT2, TPH1, RAP1A, MYEF2, CSRP2, TMEM144, LRP12, CYB561A3, SLC41A3, SLC27A1, POC1B, SORBS2, RXRA, LTA4H, AKT1S1, VPS13A, RAPGEFL1, KDM4B, NBR1, ZNF397, TDRD15, NPAS2, SKP1, INO80E, SLAMF7, IFT27, EIF4E, SCARB1, CSNK1D, RER1, TAGLN, USB1, SLCO1A2, FBXW8, DTWD1, ACAA1, HOXB5, OXNAD1, AMDHD2, CORIN, MAPKAPK5, EIF3B, DDX10, HBS1L, DCTN1, BRAT1, CYB5R5, TINAGL1, RBMS1, SCAPER, SNAPC3, TPGS1, UCP3, TFEB, SEH1L, TCOF1, INPP4A, KIFC3, LLGL1, PIK3C3, TEX10, COX4I1, IFT122, FGFR1, TCTN1, RNF103, DNASE1, DNAJB14, PLCE1, C5AR1, PRRC1, ZBTB26, POLL, RBM7, DRG2, KTN1, ZNF487, MUC15, U2AF1, NCKAP1, PCCB, SSR2, PTBP1, SPIB, PUS1, NOL12, EXT1, SPIN2A, UPP1, TTC14, GRAP2, YAF2, CPAP, FAHD2A, RPL34, COPS8, ZNF7, EME2, LTBP3, BMAL1, NUMB, SUMF1, LZTS2, CCDC88A, MRPL46, CPEB1, CEP57, POGLUT1, GRIN2C, STK24, UBE2N, THNSL2, TMEM63A, ZBTB37, RPS14, TEX2, TSPAN5, KRT15, THAP12, CACTIN, HMGA2, PPP1R12A, SFPQ, PPHLN1, MYO6, PIGF, SLC2A11, MZT2A, WDR7, NKTR, INTS10, ABTB1, SFXN2, FLNB, NOP53, CATSPER2, ACTR3, SLC25A4, CTSH, MFGE8, TPRN, PLPP2, TENT4B, COBL, SCAI, CCDC122, SLC26A6, BMPR1B, TACC3, PAPOLA, TTC3, UCN2, PAQR3, ESPL1, UQCC2, DERL1, GLB1L3, RANBP3, LHFPL2, BIN3, FAM204A, ATOSB, SAFB, AKT2, TSEN2, PBX1, NFATC4, SUPT7L, MRE11, PRCP, SUGT1, SMARCA4, INTS3, ATP5F1A, TBCD, ZNF250, ZNHIT3, PINK1, UBQLN1, DZIP1, LAS1L, BLACAT1, MALSU1, PRORP, SEC24D, TMEM161B, ATP6V0D1, LYRM4, FBXO22, TOMM5, NSA2, DNAJC24, RPS6KB2, ROBO4, C1QTNF6, GLRX, MED9, UPF3A, RPS19BP1, CFL2, PTK2, PANK2, C5orf63, TRAPPC5, ALG10B, ANP32A, PDLIM3, SLC25A26, MRPS25, NACA, TMEM116, PARVG, LMO4, SECISBP2, ASTN2, OXTR, TPT1, LTB4R2, SMARCC2, PLD1, STRIP1, SCHIP1, ING1, BRD7, DHX8, PPP6R3, RIN1, PPIP5K2, AKT1, TCEANC2, MTCL3, MYSM1, PCYOX1L, PIN1, COQ8A, ODF2L, AGFG1, B3GNT4, ANXA11, DNAJA4, ZNF548, ZNF766, ZFYVE19, WNK2, LGR6, HDGFL3, FKBP11, RNASET2, STRADA, FAIM, WDR20, DTD1, POTEI, RPS7, PAWR, FHL2, MANBA, MARK3, SYT12, ARHGEF28, CRACR2A, LRRN4CL, SPRYD4, SEMA6C, ACBD6, SHMT1, LRP8, MAP4K4, TUT4, ALDH3B1, PPIE, TMED3, FHIP2B, RPA4, ZNF341, DNMT3A, PRTG, CCDC90B, KIAA1614, MVK, HAUS8, TMED5, MKRN3, PRKAB2, CEACAM19, ZFYVE21, NADSYN1, ADI1, MLYCD, COPB2, NUP107, FGFR1OP2, SLC22A13, KAT7, SLC35E3, GOLGA6L9, CCDC144A, SLC25A30, PILRB, PKD1L2, TMEM42, POMT1, PCTP, CMC2, POU5F2, GOLGA4, MCM8, YJEFN3, TMEM185A, CMIP, PTDSS1, CHRNA10, EZH1, YLPM1, LRIG2, DCUN1D1, SMAD1, RABGGTB, ESCO2, YIPF4, TRIOBP, GRHL1, TTC39A, YOD1, PSMA4, ZNF891, DNAJC2, ASGR1, BOLA3, SYVN1

Column: pnas.1912459116.sd10.xlsx-cell-cycle-unrelated-Gene
Genes (1012): IL6R, BEND7, NIPAL3, DEPP1, C2CD3, MAF, TBC1D8, DMRTA1, TAP2, TSC22D3, ABCB1, CAVIN2, YPEL1, ZNF354A, CYP26B1, SLC17A5, ZSWIM4, SLC44A5, LAMC2, DDX20, NAMPT, NR4A3, GPT2, SLC7A5, ENOSF1, SCN4B, ITGBL1, PIK3CD, SLC48A1, GNG11, PLEKHO1, FZD4, NOVA1, TRABD2B, SDC3, RHBDF2, CDK5R2, FZD1, BMI1, HTR1D, FOXF1, SOX4, PGM2L1, IDI1, LTBP2, DMKN, RPS14, FBN2, ITGA3, ITGB2, TCF19, ATP1A3, GJC2, GLIS2, INSR, ZC3HAV1, ARHGAP28, F2R, TBX3, MGAT2, DDR2, GPD2, FNDC10, PDGFRL, PKP3, GLIPR1, ATOH8, FAM167A, EPHA4, SYT11, UPP1, TBC1D12, ABHD4, EIF4EBP2, RPL12, MMP16, SRSF10, FSTL1, TGM2, PGPEP1, ARL4D, MITF, SIX1, EPG5, CPEB4, RPL38, NLRP3, VMP1, LRRK1, NXN, TENT5B, TXNIP, WNT5A, SLC6A6, COL4A1, NFATC2, MTHFD2, RIMS2, KCNK6, SLAMF7, SERPINB7, CNTN1, DGKH, SCD5, PPP1R10, MROH1, ZNF483, MYCL, PPP1R14C, MYH10, SH3RF3, CSPG5, TNFAIP3, SLC38A4, RNF26, CDK14, LRP11, KCNF1, LRP5, BAIAP2L1, TMPRSS3, TGFBR3, EIF4A2, GXYLT2, ALPP, CA11, HSPA5, CAV1, COL26A1, PNPLA8, HAS2, PLD1, NPC1, FXYD6, SHANK2, P3H2, TNS4, CDS1, ESCO2, LEPROT, RSPH3, SCARB1, DOCK10, CPED1, OAS3, DHRS3, LZTS1, LIMCH1, HEG1, BCL11B, GARNL3, GOLIM4, GALNT17, ATP2B4, RAB11FIP1, AMPH, GGT5, AFAP1L1, SDK2, SPOCK1, RSPO4, NOTUM, STC1, CCRL2, CA12, BICDL1, FBXW7, CCNG2, GFPT2, ABHD13, DIXDC1, CARS2, DRAM1, PGCKA1, ARHGAP42, EPHA2, MAP1A, CBX7, PLAT, SERTAD4, LRP1, SLC30A1, NIPAL1, TONSL, MCAM, OLFML2A, TNFSF4, RER1, ZNF853, ERRFI1, GRAMD1B, RGMB, THEM6, OLFML3, RBM25, INKA2, GLS, MRPS25, NEBL, CX3CL1, PCID2, KIF21B, AIF1L, MEX3A, EBF3, FGFRL1, NFASC, TTLL1, COL4A4, C1R, KIF4B, PRKAB2, DLC1, ARHGAP29, NUP210, SLCO2A1, SH2B3, SLC9A7, HAP1, DORIP1, CDH2, SNX5, FLRT3, PTPRH, ERG28, DCBLD2, GREB1, GAS6, DNM1, IGLON5, FN1, GPC4, PPM1E, GFRA1, ZEB1, DSCC1, PLPP3, AR, SQSTM1, IFFO2, GLI3, NFIB, SMAD3, COL9A2, CDH4, HDAC5, RELB, DAB2, OSMR, TRAM1, NEFL, PDE1C, NOTCH1, HCN4, GNAL, ZXDA, MFSD6, CORO1C, CASD1, ZNF672, KCTD11, MAML3, DIDO1, TRIM73, ABHD2, C1RL, SP4, VAT1L, PHLDB2, ARNT2, TGFB2, SH2D5, EPB41L3, EGR1, MAGEL2, CFAP58, SP110, PLXND1, SPRY2, LRP8, TRAM2, AEN, TAF1D, FGF2, LCP1, INHBA, ACTBL2, MOXD1, PER1, SERBP1, FRMD6, PARP14, NIPAL4, SAMD9, TRPC3, HOXB5, LOX, ENC1, SETDB2, SCN5A, PTPRG, EIF2AK4, SLC46A3, STK31, FGD6, SALL4, PTPRJ, SPSB1, PODXL2, SLC16A2, POM121, NOTCH3, PANX1, CD180, H1-0, RASEF, CXADR, CCBE1, MAOB, CENPB, RBP1, THNSL2, FGD5, FAM43A, RORA, KCNG1, GPR153, LRRC15, ETV1, DAW1, SLFN5, NCF2, XIRP1, MIMS1, MOB3B, TINAGL1, ZNF519, LIF, MYORG, SORBS2, IKZF2, SLCO4C1, EREG, STON1, PLEKHA6, ROR1, REEP1, FAT4, HERC3, SDC1, IL17RD, PPP1R15A, ARAP2, LOXL4, STOX2, LAMB1, KCNA3, FRMD3, MAPRE2, KLHL4, PRICKLE2, FGF18, TLCD4, RAP2B, CCDC15, CD109, PRKCE, MEIS1, ZNF114, GREB1L, KIF5B, ZNF655, ANO4, PROS1, EPAS1, ANXA8L1, CBLB, SH3PXD2A, HIF3A, NPAS2, GOPC, COL4A2, SRXN1, QRFPR, GALNT18, NGFR, NSUN7, KCTD12, TMEM200A, SORT1, PCDH17, IL15, FEM1C, USP53, DNAJC6, EDEM1, SYNC, SAV1, GRID2, NFIX, BHLHE40, EDA2R, ATP10D, DNAJA4, OSBPL10, RABGGTB, ROR2, ZHX2, B2M, HKDC1, NHS, PLEKHA4, ONECUT2, ARSI, ADAMTSL4, ERG, ACSL3, CXXC4, DCLK1, ALOX5, RBM14, C3, ZNF718, PDLIM5, TIGAR, C1QL4, B4GALNT1, PIWIL3, ZXDB, PADI3, ZFPM2, TM4SF1, ITGB8, C4BPB, ANKRD1, ABAT, TSPAN5, POGLUT3, SYTL5, FZD7, TMCC2, SPAG1, PDGFRB, ARID3B, TMEM40, SLC18A2, MED12L, C5AR1, LTBP3, GRHL3, TNS3, KCNIP1, ZFP30, TESK2, MAP2, DOCK2, LRRC8C, CCM2L, ITPRIP, LRRN2, RAB15, SOX9, C1QTNF2, LAMA1, CRIM1, GPR37, MXD4, DBNDD1, MCC, LPL, SLC12A7, WWC1, CCND1, OSBPL3, EGLN3, ZNF365, SYNE1, AEBP1, DNASE1L1, DYSF, SIRPA, CFAP54, ARL17A, TUFT1, CACNB4, DAG1, CHST3, CPEB2, TPP1, RAB3D, TSKU, LNP1, S1PR1, HECA, SSR3, PRKAR2B, C1orf116, PLEKHA2, PRDM1, AQP1, PARD6G, KRT75, ICOSLG, PCOLCE, MYO3A, CCIN, NAV1, CDC42EP3, FUCA1, ABCB9, PRUNE2, SHISA9, SRSF6, MAML2, SOCS6, MMP15, DPY19L1, SLC2A12, STRA6, CLIP3, SANBR, IDH1, EDN1, FKBP5, RAB39B, LPIN1, PRR36, SOX2, COL6A2, ADGRB1, C6orf132, COL5A2, MUC15, GAA, HOXB9, NEDD4L, DSG2, SLC27A4, ERFE, XPC, FAM181B, ALOXE3, NFYA, TAP1, TPM4, SEMA5A, PNKD, KANK3, ILDR2, SLC25A23, P2RY1, MTCL1, ADAMTS15, RAB7B, ELOVL7, XDH, EFR3B, FOXA2, DVL1, MYOZ2, KLF9, GPR4, MXD1, ANKRD36, TAL1, NELFCD, RNF152, SAMD5, NANOS1, FMN1, RHOBTB3, SERPINE1, ANP32E, MLLT11, BARX2, CD44, PANK3, KLF3, ZBTB38, LOXL2, PCDH18, FBXL3, SNX19, RNMT, PTGIS, RNF144B, CSDC2, SAPCD2, COL8A1, SDC2, SHISA2, COL17A1, DLGAP4, NRIP1, ANTXR1, TMEM184A, IER5, BBS12, ITPRIPL2, SKI, NADK, FAM171A1, SLC5A6, VGLL3, DENND2A, CASP10, SRGAP2, ZNF280A, ADAMTS12, IDS, VGF, COL27A1, PHLDA1, EFNA5, SESN3, ZNF281, SLITRK4, TRAK2, NRP1, NOS1, SHROOM3, EFNB1, MDM2, RFTN1, NDFIP2, CD274, TMEM154, MMP14, TSC22D1, CAMK2N1, RIN2, DPYSL5, SUSD5, YBX3, NID1, ASTN2, PXDN, ARHGAP31, SLC35E2B, TRIB3, SMOC1, STMN1, OASL, ZMIZ1, TMTC1, CDHR1, PTP4A1, KDM7A, PPME1, IGFBP5, ARHGAP5, NR3C2, RUFY3, TACC1, BIRC3, SMAD9, LRBA, ADAP2, CTNND2, FBLIM1, ZBED6, EHD2, ANOS1, SNAI2, TLL1, DYRK3, IKBKE, MNS1, TPPP, FRAS1, SLC2A10, RNF19B, FAM20C, KDELR3, MFGE8, NAP1L5, STEAP3, PHGDH, DSEL, ZNF608, MPP7, NAALAD2, BMP7, DUSP10, NSUN6, GSG1, CD1D, NLGN4X, SLC39A10, SLC37A2, MAP3K1, TP73, NET1, TNIK, PODXL, MYL9, LRATD1, EPB41L4A, APOBEC3C, TMEM92, CACNA2D4, CD22, AFF3, CCDC71L, DDX39B, MISP, ZNF697, DENND3, MAP4, MAP7, ARID5B, ITGA6, LIN28B, HK2, CHST1, DOCK9, RAB31, SYT17, TLR6, FGD4, SLC4A4, CADM4, C1orf226, PTGER2, C1QTNF6, HUNK, CTBP1, DSN1, GPR27, GABRA2, WARS1, BCAT1, PRAG1, SYP, CYP2S1, MAN1B1, SOX17, MVP, NEDD9, SPTLC2, ABHD15, MET, ALDH3B1, THBS1, BTG1, CHST11, CHST14, CHSY3, PLAGL1, ITGAV, ENG, FOXN3, DDX17, CACNA2D1, CASP4, LRRN4, CDC42BPG, FASN, SOWAHC, PLIN2, E2F8, SH3PXD2B, BLACAT1, MBNL3, APOLD1, GEM, COL11A1, SFRP1, CBX5, BHLHE41, ARHGAP23, NES, LSS, CNTNAP4, ZFP14, NEK10, GFOD1, TNFRSF9, CSRP1, TCAF1, FAM169A, ST3GAL1, C11orf24, SYN1, MGAM, PCDHGB5, PTGFR, MMD, RUNX2, ERO1A, SCARA3, GNAZ, YPEL2, KAZN, VGLL4, EPDR1, NR1D2, HRK, CXCL14, SAMD4A, GLP2R, B3GNT3, NATD1, PGM1, THRB, ITGA2, USP14, TFPI, HOXB13, LYPD1, SESN2, BMP6, DPYSL4, RBM5, KLHL24, LPAR1, OBI1, PDE7A, PLOD2, BMP4, ADGRL2, TLN2, MFAP5, EEIG2, C11orf71, AMOTL1, PARD6B, ZNF566, PDGFB, PTCHD4, SYT2, TBC1D10A, MAN1A1, TTLL12, OTUD3, DYNC1H1, RTN4R, STX11, MN1, BTG2, ZNF780B, PIM1, C14orf132, ARHGAP25, ERBIN, NCAM2, AK3, STAC, RAP2A, PID1, HTRA1, GAB2, PHLPP1, CYRIA, BRI3, ZFP82, GRAMD1C, OAS1, ARL5B, A2M, OGFRL1, TMX4, ABLIM1, NRIP3, ZNF300, TOX3, CCDC85A, BLM, VXN, ZNF395, OAF, ADRB2, TNFRSF21, PDK4, TGFA, RPL36A, COL12A1, ZNF100, KRT34, PMEPA1, DPYSL2, SLC26A2, CHAF1B, LAMP3, KCNG3, PKM, SSU72, GALNT6, EMP1, NPTXR, RAB30, GPC1, LBH, CARD11, PHLDA3, F2RL2, MAFA, TCF4, LIMK2, PLXNA2, SNTB1, OLR1, DCAF12L1, PDIA4, SVIL, MIMS2, MBOAT1, CCL28, PPP1R16B, GALNT10, ZSWIM9, MYCBP2, AHNAK2, ABI2, HAPLN1, STEAP2, TPM1, RBM26, NCAM1, GSDME, INSL4, ZCCHC24, APH1B, SLC38A1, WNT2B, PLA2G7, CABLES2, ENTPD7, ABCB4, ENDOD1, JCAD, SERTAD1, FBN1, PTGFRN, DNAJC3, OSGIN1, POTEI, SCEL, ZNF91, NIBAN2, GP6, TMED10, ALPK2, ADGRL4, LAMB3, TMEM43, TNRC6B, VEGFC, TNNT2, TBC1D4, CLIP2, TMEM47, JUN, CSF1, ZNF283, BNIP3L, MAP1B, CHD2, SYCP2, STXBP1, GLI2, GALC, NUAK2, B4GALT6, CMIP, EPHA5, MACROH2A1, CHRDL1, TGIF1, IGDCC4, CYFIP2, COL16A1, NFKBIE, ZBTB10, PHACTR2, SEL1L, ANXA2, PHACTR3, CHRNA9, OTUB2, KCND3, KITLG, PALM2AKAP2, TNFRSF13C, BRIP1, LAMP2, RNF122, PCDH7, RAPGEF5, PNMA2, BRI3BP, CCN2, TPBG, MEGF10, CNIH3, GMIP, LONRF1, SERPINE2, AKAP9, RASGRP4, GPR65, MAOA, PDZD2, DUSP1, DPPA4, GNB1, SUSD6, NAV2, APOL6, NECTIN4, RPS27L, DOCK11

Column: pnas.1912459116.sd04.xlsx-ER-enriched_genes-Gene
Genes (990): ERFE, EPHA5, NPC1, NIPAL3, PIANP, PSEN1, SIRPA, ATP2B1, PDIA6, DAGLA, TMEM106B, CHRDL1, KCNMA1, LAMB1, LAMP2, VASN, DSEL, DIPK2A, GAA, SLC16A7, GPR3, EMC3, GGCX, SOAT1, GALNT6, PTPRB, GALNT2, CSPG5, TOR1AIP1, ABCB1, SLC27A2, FAM20B, PTCH2, ELMOD2, MYCBP2, COL8A1, COL4A5, TPBG, SGPL1, ITGB2, EDNRA, ERLIN2, SYT16, LCLAT1, PLD5, SLC9A8, GALNT11, SCN5A, TMEM168, GPR27, STT3B, NCSTN, DRAM1, SLC30A6, TMEM268, PIEZO1, EPHX1, WEE1, FAM171B, GOLIM4, RETSAT, DRAXIN, SMO, PDGFRL, PCDH18, TMEM200A, SLC9A1, NDFIP1, SLC2A10, LEPROTL1, EMC1, SCD5, B4GALNT1, ZDHHC23, C1QTNF2, PCNX1, RNF139, NUCB2, HFE, TPST2, SYP, SLC35C1, EMP2, ATP11C, IFNAR2, TMEM127, UBIAD1, DOLK, NAALAD2, SCARB2, PLA2R1, PTPRM, ATP8B2, PDIA3, TMEM214, PIK3R4, CD109, INSL4, IARS2, SLC38A3, NPR2, MAN1A1, SPARC, MFGE8, ALDH18A1, CALM2, ERG28, OCLN, KIAA1549L, CDH2, LMBRD2, CHRNA5, TMX4, LAMB3, CD96, RHBDD1, KIRREL1, FZD4, SEMA3A, ITGA3, IGSF8, ABCA2, TMEM37, LHFPL6, FUCA1, IL27RA, THSD7B, SLC61A1, PTPRJ, TMEM201, MBOAT1, DSE, EGFR, BMPER, ASPHD2, EPHB3, BTN3A1, SUCO, CDH4, ANO10, OTULINL, FZD1, LRRC8B, RNFT2, SERINC3, GPR107, MMGT1, NOTCH3, TACC1, ENG, PANX1, LPGAT1, CACHD1, SLC20A1, PCDHA12, ASTN1, XPR1, SLC44A5, DOLPP1, AARS2, ITGB1, PLOD1, SLC1A4, PLBD2, ADGRL2, PCDHB5, ZMPSTE24, EPRS1, ACSL5, HCN4, CSF1, CREG1, PCDHB2, C1RL, TMEM192, LMLN, MANEA, ELOVL4, ENPP1, TNFRSF21, SUSD5, EDN1, ULBP1, PIEZO2, COL11A1, GFRA1, FXYD6, YBX2, INHBA, ANGEL1, PODXL2, EMB, CLCN3, SPCS3, MMP15, TM2D2, NASP, ATAD1, ST7L, CCRL2, DCHS1, STARD8, TOR4A, MPZL1, MAN1A2, B3GLCT, ADAM9, CHST10, LMTK2, DCHS2, LAMP3, COLGALT1, SLC39A1, CNPY4, ANO4, REEP3, CDS2, ERN1, DIDO1, TRHDE, MAN2B2, TRAM1L1, IL4R, NIPAL1, PPA1, ST6GALNAC3, SLC19A2, PAG1, DHRS3, VMP1, TRAM2, SLC39A14, SLC35D1, FAF2, CASD1, DCAF8L1, RPL12, UGGT2, CXADR, PIGO, VLDLR, S1PR1, CRYBG3, B4GALT6, GPAM, FAM20C, B3GNT3, NEMP2, ELOVL7, CLDN1, SEMA3F, TRIP11, GABRB2, TMTC2, CDH12, LRRC8C, ADCY9, ANO5, TGFB1, SLC38A12, F2RL2, RNF26, SHISA9, ARMCX4, EMP1, SLC18A2, CACNA2D1, NUMB, EPHB6, CHST11, PTCH1, ADAM17, LMF2, MOXD1, OLFML3, SPPL3, OLFML2A, HHAT, SURF4, CCN2, GM2A, TMEM47, NSDHL, NEO1, PAQR8, BMP6, ABCB10, PCDH7, AMIGO1, FGFRL1, DNAJC3, ITPRIP, PLXND1, MCOLN2, EPB42, DNAJB9, H6PD, CR2, ABCB9, DNAJC16, KDSR, ITGA5, GPC3, IL17RD, ACVR2B, SLCO3A1, LRRN2, DSG2, IGFBP5, MFAP5, SLC17A5, NDFIP2, PLPP3, ST3GAL1, SLC7A5, ITGA2, HTRA1, CPT1C, NDST1, FAM234B, SLC30A7, OLR1, PKM, ANTXR1, PIGK, ATP13A1, FKBP14, TRIL, GPR180, PCDHGA9, IL22RA1, SLC44A4, SLC7A2, TMED4, C11orf24, VEGFC, GRID2, RPN1, C6orf120, PLXNA1, MESD, PAQR4, NIPA1, LEPROT, ADAM19, ATP8A2, ADAM22, HM13, PDIA4, C2CD2, FITM2, SYPL2, LRP6, GPRC5B, ZDHHC21, HAPLN1, CTSC, C1R, FZD3, NUS1, BMP4, POGLUT3, SLC26A2, DLL1, SLC44A1, GSG1, HS2ST1, ALCAM, TGFBR3, SDC4, SFT2D2, GPC1, ERAP1, DNAJC25, MIA2, CHGB, SLC22A4, A2M, TMEM101, FAM171A1, CLCN5, PPP1R15B, IL2RB, SERINC1, KCNK5, NECTIN1, AIG1, GALNT18, CHSY1, IGSF9, SLC5A6, FAT4, BPNT2, SLC36A1, SGCB, TPP1, SLC35F2, ASPM, MMP16, POMGNT2, MBOAT2, LDLRAD3, IGDCC4, ABCG2, SLC71A2, TEX261, LAMC1, MACO1, SLC19A1, SLC35F3, PKD2, ATP10D, ATP7A, HSPA5, ITGBL1, BRI3BP, SEMA3C, DGCR2, LNPEP, MEGF10, CD180, SLC2A12, PRSS12, THEM6, SELENON, SLC6A15, SRPX2, MLEC, CREB3L1, EDEM1, VWA8, EFNB3, GGT7, ARSJ, SRPRB, CELSR3, SLC9A2, ZNF770, ADGRA2, EFNB1, CDH11, ATP1A1, SLC35A3, YIPF2, LRPAP1, UGGT1, SYT2, CPZ, GNS, NPTXR, CELSR2, ADGRL1, LAMC2, ANTXR2, CADM4, SNX19, EXTL2, CLN5, ERO1A, GLRB, ANO2, PIN1, ELOVL6, MCAM, ADGRG6, FZD2, UFL1, RANBP2, COL5A1, PCDHGB2, SLC38A1, ZDHHC17, IL6R, TIMP3, GFI1B, FRMD6, PCDHAC2, C3, F2RL1, CERS6, TAP2, TMEM87B, TMEM115, HEG1, DCBLD1, SLC39A13, CHORDC1, NDST2, ANOS1, PARM1, NCAM1, MINPP1, ADAMTSL4, COL5A2, TFG, FAABTP, GPR39, BMPR1B, MGAT3, TRAM1, SREBF2, KDELR2, MGAT2, TRPM7, SLC27A4, RFT1, THY1, ILDR2, ELFN1, NTN1, ARL6IP6, NID1, CD99L2, ATP2A2, NHLRC3, RDH10, ST6GAL1, LRRN1, NTNG1, HACD3, TCTN3, ITPRIPL2, TMEM151A, VKORC1L1, MYORG, SLC5A3, REEP5, TSPAN6, QRFPR, ERP44, SLC6A6, ZDHHC5, DHRSX, EDEM3, KIAA0319, ESYT2, SERPINE1, NRP1, SCARA3, FLRT3, ABCC1, SLC35F6, CRIM1, CYP4F22, STRA6, CNNM4, RNF24, ZDHHC24, TMEM184A, VGF, GRIP2, CA12, IL13RA1, ADGRV1, NOTCH2, ZNRF3, SLITRK4, TGFB2, EDA2R, TMEM63C, NRSN2, CNIH1, TAP1, ABCC5, EXTL3, BMPR2, UPK1B, MBTPS2, B3GALT6, CLGN, CKAP4, SLC7A1, SLC30A1, NUP210, CLCN6, ADAM12, DAG1, REEP1, SEL1L, SLC23A2, NDC1, LDLR, SLC38A4, XYLT1, TRPV4, PDGFRA, PCDHGB5, CCDC80, ACVR2A, MAPKAPK5, ROR2, ATP6V0A4, SEMA4G, UGCG, RECK, NCAM2, FBN2, TTBK1, SH3GLB2, LTBP2, LRIG2, SLC71A1, AGPAT4, GAS6, TMEM184C, SMPDL3A, POGLUT2, ALG10B, TPCN2, ABCG4, TSKU, FBN1, STIMATE, CHST3, GPC5, TENM3, SLC35B4, FRAS1, GLIPR1, SCG2, CD1D, SEC62, PDPR, CXCL14, SIDT2, EPHB2, PGAP1, QSOX1, C1GALT1, ATP1A3, LRRC3, ATP2B4, TAPT1, FZD5, YIPF6, MAN2A1, LRRC8D, TMX3, PTPRG, STC1, CSPG4, MMP9, CHST6, ERO1B, ARSK, GLG1, C1QL4, ABCB4, KIAA0319L, CNTN4, SRSF10, SLC16A13, ENTPD5, SUSD6, FICD, COL4A1, SELENOI, SLC9A7, SDC3, SLC49A4, NLGN4X, CD44, MFSD6, LGI3, LAMC3, IL17RA, DNAJC14, PDZD8, CMTM6, SFRP1, TMEM120B, PCYOX1, CDS1, FUT8, CRISPLD2, ITGAV, SORL1, VSIG10, SSR3, THBS4, LEMD3, ATF6, COL4A4, GPD2, FSTL1, TXNDC16, IL6ST, CPS1, ADAMTS12, PKN2, LBR, ALPP, CLIP2, GOLM2, CSGALNACT2, ANO8, SGMS2, INSIG2, LPAR1, RETREG3, ENTPD7, KDELR3, HSPA4L, TSPAN9, ICMT, RGMB, ABCC4, TCTN2, VANGL1, EPHA2, CACNA2D2, WNT3A, GPR37, HPGDS, ACP7, LRRC15, TMEM248, MTDH, HS6ST2, SMG8, TMEM245, ADAM10, SLC45A3, MIA3, GPM6B, SLC41A2, DNASE1L1, PDGFRB, PROS1, CDON, MPZL3, ENDOD1, PTGIS, PIGM, ZDHHC9, ATP6V0A2, MIGA1, TRA2B, CPD, P3H2, PSAP, PCDHAC1, ENTPD4, UTP14C, PIGS, LRIG1, PNPT1, UBE4A, TLR6, HGSNAT, GRID1, GALNT7, ABHD13, SDC1, ATP11B, IFNAR1, TM9SF4, SEMA4C, SLC18B1, SLC31A2, CYP2S1, APH1B, STEAP2, TMPPE, HPSE, NGFR, HHIP, ERGIC2, LOX, CTNS, LNPK, LAMP1, ITGB3, SPPL2A, AEBP1, DPY19L1, SLC39A10, PNKD, TM9SF3, ROR1, KIAA1549, SLC1A3, BMP2, SLC16A1, EPDR1, BMP5, CYP2J2, HMCN1, DPY19L4, PLAU, TMEM63B, LRP4, LIFR, MACF1, SLCO2A1, AGRN, MMUT, PCDHB16, LRRC8E, PGAP4, TTC13, THBS1, HBEGF, ITPR2, COL4A2, GPRC5A, ATRN, NTRK1, ENPP4, GALNT10, CHRD, CLDN12, ADAMTS15, PCDHA6, LRFN1, CHST14, SLC16A12, AKAP9, RHBDF2, OAF, PLXNA2, EDEM2, TMEM185B, F2R, CA11, IER3IP1, ADRB2, SGPP1, ARL10, SPOCK1, GJC1, ACVR1B, WNT5A, JAG1, HNF4A, PAQR7, POMGNT1, TMEM43, CMC1, TMEM38B, ATP13A3, CD274, SLC35H1, LMAN1, ADGRB1, B4GALT7, PERP, TOR3A, IGF2R, HACD2, TMED10, ABHD2, TOR1B, SLC12A7, SLCO4C1, PODXL, PDGFD, TGFA, SLC7A11, ERLIN1, SEMA3E, SSR1, CHSY3, LRP5, PNPLA6, SLC12A6, CAV1, FLVCR2, TLCD4, FRRS1, LRFN4, SLC31A1, FZD7, HS6ST1, JAM3, NLGN2, LAMA5, IGSF21, SMOC1, KCNQ3, SERINC5, RTN4R, SLC2A13, SORT1, ZNF165, IL7R, TMEM131, ACSL3, SV2A, ALG9, ACER3, PSAPL1, ANGPTL2, ALG12, COL16A1, TMEM39A, PHTF2, LRRC4B, SLC35E4, STIM1, MMP14, DISP1, IKBIP, LRP10, TMTC3, LOXL2, NIPAL4, INSR, LARS2, ADCY7, SUB1, COL13A1, ARSI, PGRMC2, TMED7, BRINP1, ERMP1, MEGF9, SRPRA, MUL1, COL12A1, SEC63, SLC16A2, SDC2, FREM2, PTGFR, PXDN, STEAP3, SLC68A1, ABHD15, SLC7A6, TM9SF2, COL6A2, ICOSLG, SYNGR1, FKRP, ATP6AP1, EEA1, C6orf89, TXNDC12, SDK2, SYT11, GNPTAB, SLC11A2, SEC61A1, IGSF10, LOXL4, ADGRL4, GALC, ITGA6, GPC4, TMEM181, TMEM38A, SPTLC2, PCOLCE, MET, GPC6, COBLL1, CX3CL1, PEX6, FUT4, PTGFRN, EFNA5, PMEPA1, SLC39A9, NOTCH1, OSMR, PLPP6, CEP295NL, FZD8, TMPRSS3, FLVCR1, TRPA1, VANGL2, SLC46A1, NAGA, B4GAT1, LPL, VCL, RYK, TTYH2, ACER2, SLC35B3, HTR3A, SERPINH1, HSPA13, CLCN4, LRP1, TSPAN31, ARSB

Column: pnas.1912459116.sd09.xlsx-instantaneous_recovery-Gene
Genes (87): C11orf58, CD164, DDX18, RPS7, CALM2, RTN4, DNAJC2, HNRNPL, EIF4A2, CD46, PALS1, NABP1, CASP2, STMN1, SNX5, SINHCAF, PKM, ZNF207, NAGK, UBE2D3, RABGGTB, ANXA2, POM121C, SRGAP2, RBM5, PTBP1, TEX10, WEE1, BUD23, TFG, PPA1, DHRS11, DDX24, RNPS1, NBPF9, PTRH2, UPF3A, EMSY, SLC9D1, UFD1, EWSR1, YAF2, RPL37, CHTOP, NELFCD, VMP1, AKT1S1, SFSWAP, EGLN2, DERL1, TRA2B, RPL23, SREK1, EIF4G2, YBX3, INTS6, DNAJC7, ACTR3, CHORDC1, OAZ2, RAE1, PSMA2, TOMM5, RPS15A, SEH1L, RPS3, NASP, RPL12, PCID2, EXOSC9, SFPQ, HNRNPC, SUB1, SRSF10, MRPL32, NACA, PMM2, AFG3L2, PSMC6, EIF3B, LUC7L3, UBQLN1, FBXO7, HNRNPD, TAF1D, TRIM27, SUPT5H

Column: pnas.1912459116.sd09.xlsx-gradual_recovery-Gene
Genes (123): MTCL1, ADGRA3, SMTN, RER1, RANBP17, CMIP, MAN1B1, PDE7A, MTBP, WDR70, POLR2J3, RBMS1, FNBP4, ERBIN, QTGAL, NKTR, SLC41A3, DCBLD2, ESCO2, ARHGAP11B, CATSPER2, PXN, PPHLN1, HMGA2, DDX39B, LIMCH1, EXT1, MAT2A, ATP9B, PGS1, AAK1, MDM4, MROH1, ARL17A, MACROH2A1, ANKRD36B, RBM25, NFASC, ASPH, SCARB1, INTS3, PABPC1L, TBC1D31, KTN1, HMBOX1, MYO18B, LTB4R, CCDC14, MARK3, CCDC57, ANKRD36, ACBD6, NPAS2, CDK5RAP2, PILRB, FADS2, ADPGK, POTEI, ARID1B, RUFY3, MEMO1, PARP6, MAP4K4, C5AR1, KANSL1, NPEPPS, CUEDC1, TMEM184B, PHLDB2, NSD2, TMEM42, NAIP, SMYD2, WDR27, ARHGEF28, NUMB, SHPRH, DDX17, RSKR, LRRFIP2, PIF1, CYRIB, SBF2, KIFC3, CEPT1, TPD52L2, HNRNPR, CYTH2, ADAM32, PTK2, BRD9, YJEFN3, PDCD6, UPP1, PPP1R12B, ABI2, SIRAL2, SLC25A29, LTBP3, LENG8, OGT, ZDHHC21, MFGE8, CMSS1, DYNC1LI2, SLMAP, PTPN2, PPP6R3, IKBKB, ZXDC, PLAGL1, DDX10, FLNB, AOPEP, SMARCA4, DAZAP1, MATR3, DMAP1, UQCC1, CYTH1, COL13A1, MRPS25, CAPRIN2
